Paper: PMC8252845 (part 14 of 57)
Gene lists read by software from the paper's tables and supplementary files (Rummagene). Names were converted to human gene symbols, whatever the organism studied; row order is not kept.

Column: mmc5.xlsx-TotalGO-Unnamed_64
Caption: Multimedia component 5
Genes (670): PROX1, MCM3, IL11, CEP41, CCR1, BECN1, CHUK, WNT4, LATS2, MYC, AGTR1, CAMK2G, MAP4K4, EIF2S1, SUZ12, HDAC4, PTPN2, PTP4A1, RYR3, FBXW7, MAP2K3, BMP2, HDAC9, SH3GL2, ADAR, EN2, TRAF2, CD1C, CD276, PDLIM7, PIK3R1, MPL, THBS1, FUT8, AMFR, KLF2, ZAP70, MTHFR, PALS1, NCOR2, CREG1, CXCL12, ABCG2, EEF2K, NMI, RPS6KB1, PRKD1, PRDM1, SERPINI1, MET, BRAP, MXD1, NKX3-1, ID2, CD151, PRKAB1, SMURF1, CCR6, NRAS, EGR2, PIK3CA, RAC1, WNT1, FGFR1, VIM, ARNT, IL12A, FBXO31, FGB, ATG5, BCL10, S100B, CTNNB1, UCP2, PIK3CD, GRIA2, CACNA1C, COL1A2, LEFTY1, SMAD7, INPP5D, HES1, CDC14A, HBP1, TGFB3, XRCC2, ANG, SNAI2, PTK2, RASA1, TF, TUSC2, RXRA, IL1B, TNIP2, ZFYVE9, FAS, PTTG1, CYLD, PDCD10, IGFBP2, HMGB1, TAB2, IGF2, SATB1, EIF4G1, PLAUR, MSH3, XRCC5, PON1, JAK3, VAMP2, FASTK, PTPN11, RRAS2, RICTOR, VCAN, GRB10, PRDX3, ABCB1, DRD1, CDK16, CPT1A, RAB1A, BCL2, TGFBR1, PKN2, NLK, CBLB, CCNB1, JAK1, SNX6, FZD5, MEN1, PIK3CB, MSH6, XIAP, NODAL, RBBP4, MAPK9, RAN, PTEN, IL4, NCOR1, NCOA3, WNK1, CDK1, CLCN3, LEF1, GPS1, CYP19A1, ATM, GPC3, ATP5F1B, ESR1, SYK, DKK3, HNRNPD, FEN1, TRAF4, TIAM1, CD44, NR1H3, HTR1B, NOD2, KLF4, LGALS9, ENG, AGO2, VHL, NPNT, RERE, EGF, EGFR, BASP1, TP73, TLR4, HOXA5, BSG, NF1, ARL6IP5, ADAM10, LTF, PPM1A, BMP7, MTA1, CXCR4, HSPA4, HDAC6, PIAS1, LRP6, CYP2C8, KLF13, ACSL1, ROCK1, APAF1, SH3PXD2A, RAB10, ANXA2, CSF1R, HOXC13, BBC3, MMP24, TRAF6, SFPQ, HOXB7, STC2, DAPK1, BTRC, IFNB1, PLXNB1, GLI1, ELMO2, GPM6B, NCOA1, GCM1, CAPRIN1, LRP1, ZBTB4, ERN1, PRKCZ, CCN1, DUSP2, KLF11, CDH2, FGF7, TNFAIP3, MITF, NEO1, MTOR, SDC4, CPEB1, MEF2C, HLA-G, RHOA, KIDINS220, LAMP1, TGFB1, HOXA7, MMP9, PKD2, SOX9, ERBB2, TFAP2A, PCBP1, LLGL1, SERPINH1, RCOR1, IGF1R, TLR2, MLH1, BCAR1, MYB, CCL1, SPI1, HPSE, PTGS2, DNM1L, RGS5, TLR3, MAP3K1, NFKB1, SKP2, PRKDC, CALCR, SIX2, TGFB2, RAB27A, MMP15, NBN, ABL1, RAB14, SPAG9, GATA6, ACLY, KDM3A, FBN1, GJA1, OXTR, OTUB1, TWIST1, PPM1D, IRAK1, MCM2, PTCH1, KDM2B, BACH1, RAB11FIP2, SMARCC1, HNRNPU, NOTCH1, PPARG, FLOT1, HDAC1, SMARCD1, CASP8, RAF1, ITCH, ATF4, PTHLH, IL17A, PDGFC, UBE2C, BCL9, ABCC2, DOCK1, TYMS, PCNA, MECOM, FCGR2B, PSMD9, SUFU, STAT5B, CCNE1, GABARAPL1, DDIT4, GPD1L, CBL, ARL2, S100A9, TRIM24, ABL2, TICAM1, TAP1, HDAC8, SREBF1, SAP30L, PKIA, MCL1, SPHK1, TGFBR2, ARID3A, ATG4C, NOTCH2, HOXB5, IRF1, MEF2A, NR3C2, MATR3, ZIC3, PITX1, SCARB1, CDC42, TNFSF11, SOX4, MAP3K5, ACSL4, ARHGEF2, RUNX1, SMAD5, DDR1, CDK3, JUNB, CCN2, TWF1, MYADM, HNRNPA3, SOCS1, TP63, RBL1, CCNE2, SRR, JCHAIN, CCNA2, SNCG, TRIM11, ATG7, SPARC, CLTC, CPEB4, SIRT2, SIRT6, ADCY6, AKT1, TIMP2, CASR, RORC, MICA, COPS5, IL13, RBFOX2, HMGCR, GRB2, WNT3A, ING5, TRAK1, PRKCE, METTL3, HNF4A, MAD2L1, VEGFA, E2F3, AGPAT2, PDGFRA, MEIS1, IL18, BID, RB1, ITGA5, ULK1, PAK1, ANAPC1, BNIP3, ICAM1, RAD21, PCBP2, CDK4, ERBB3, FOXP3, PATZ1, HDGF, PRKCD, CAV1, CTCF, WNT7A, L1CAM, ANXA1, STK4, NOTCH3, CARD11, MFN2, CEBPB, CDKN2A, COTL1, SNAP25, VPS35L, RPTOR, PSME3, KDM4A, AHR, IQGAP1, SLC6A4, DOCK7, FGG, GDF5, STAT6, MMP14, CENPF, LASP1, BMI1, TICAM2, IL10, CCL5, SKI, SYT1, CCNT2, PAM, ABCB11, SNCA, IDH1, HIPK1, VEGFC, MMP7, BMPR1A, HAL, CD40, GSR, CREB1, CAMK2D, RHO, DNAJC27, MTA2, ARIH2, PEBP1, ICOSLG, CHRM1, HK2, VPS18, GNA13, REST, GDNF, FOXO3, AXL, SDC1, TIMP3, MTPN, NCSTN, FMOD, DUSP10, NOX4, VDAC1, PPARGC1A, SDCBP, GNAI2, ITGA6, CHD4, ANLN, DAPK3, P4HB, IRF4, ANKH, FZD3, SRC, MAZ, DAPK2, ITIH5, IL6, DYRK1A, FGA, RPL11, SND1, BCL2L1, CLU, STK11, INSIG1, ATXN1, MAPK3, PCK1, AKT2, APOE, AKT3, NEDD4L, COMMD1, RAB24, CD274, LGR4, CD24, IL10RA, EPHA5, TBC1D8B, POU5F1, MDM2, SETDB1, CISH, CDK2AP1, NAMPT, GLUL, RAPGEF2, PIKFYVE, YAP1, BAX, PLK1, YWHAZ, STAT3, CDKN1A, TP53INP1, DVL1, CCNT1, TFRC, CYBB, PPARA, APP, MAP3K8, IGF2BP3, TGFA, CPEB2, SLC26A3, MAP2K1, ZEB2, IRS1, CSF1, JUN, RASGRP1, SMAD1, HSPA1B, CA2, NTRK2, GLI3, MCAM, SPRED1, INHBB, ILK, MECP2, CAPNS1, GREM1, PTPRO, GATA3, DHX40, WT1, FBXO11, ACTR2, APOC3, HNRNPK, EED, BCL11A, EHD2, BAMBI, FOXA1, OSTF1, PDCD4, SMAD2, DLL4, TNFAIP1, FOXM1, PRKAA1, PXDN, ETS1, S1PR1, SMAD4, UBE2N, NFIB, IFT88, SGPP2, EP300, FGF2, PDGFB, TMEM64, SETD2, MSMO1, MYD88, PIAS3, MSH2, BCL2L11, SLITRK1, SMC1A, ADAM9, FURIN, CKB, TLR7, TACSTD2, AMOT, POLD1, ITPR1, NR3C1, ACVR1, CRKL, COL3A1, CCND1, ITGB3, ITGB1, SIVA1, YY1, NR4A2, CPEB3, PGR, BMP6, AGO4, ANK2, TCF7L1, VAV3, SP1, ELF4, CDK6, RGS2, REL, JUND, JAK2, MBD2, CTNND1, RAP2A, NEDD9, PADI2, PAX8, KRAS, ACVR1C, CXCL8, TRIM71, DNMT3A, HPGD, BTK, GADD45A, SLC31A1, SAPCD2, PTPN1, RELA, BMPR1B, TNF, STAT1, PER1, PARD6A, SMAD3, CCL7, ARHGAP12, TRAF3, EDN1, RPS6KA4, IRS2, KIF1B, PTK2B, PHLPP1

Column: mmc5.xlsx-TotalGO-Unnamed_65
Caption: Multimedia component 5
Genes (643): NKX3-1, HK2, AMOT, MAP4K4, LRP1, SOX2, PKD2, CUL5, CENPF, SH2B1, BTK, SYK, RB1, ZFP36, CAV1, DNMT3B, MARF1, TP53, APOE, RAF1, ACTR2, TRAF2, CCNE1, HSPA1B, CAPNS1, JARID2, CACNA1C, ATF4, TAF5L, UBE2A, ATAD2, CASR, PAK2, DUSP2, CCN1, PDGFC, HMGCR, EIF4G1, CSF1, MORC3, SFRP1, AMFR, CD274, MT-CO2, RELA, EIF2S1, NTRK2, PPP2R1B, TIMP3, RUNX1, SIAH1, DHFR, ZFYVE9, HPSE, PIK3CD, CEMIP, CCNA1, BSG, HNRNPU, ITGB1, GSTP1, AKT3, ING5, TGFB2, TNFSF13B, MYB, JUN, ISCU, SHC1, CDC7, PLAU, PIK3R1, ITPR1, BAX, SMAD4, SDC1, COL1A2, TBC1D14, SOX4, NOTCH3, ASF1B, SFRP2, HMGB2, BACH1, CCL7, CDKN1B, RRAS, SOCS3, FOXG1, MCM2, SOX5, TSG101, FGFR1, AGO4, HDAC4, ANXA2, ATP5F1B, SMAD3, ULK1, TRIM11, LIN7C, RAPGEF2, PAM, BCL6, SIX2, RAB10, IGF1R, NOTCH2, NKIRAS2, SRCIN1, SRF, USP14, TFPI, IGFBP5, NRAS, PLS1, BMPR2, NR1H4, ATR, PTEN, CXCL10, GRB2, MBD2, DLC1, E2F3, ITGA5, HDAC6, SYT1, NDST1, BMP7, HUWE1, SCARB1, LEF1, GADD45A, CROT, MECOM, HDAC2, TBXT, CD44, AXL, MEF2A, LIF, TFEB, KDM2B, SOCS4, ARL2, TGFB1, NPNT, BECN1, ERBIN, PRKDC, ACTB, ACVR1, RUNX2, DLL4, CTHRC1, EZH2, LIMK1, TRAK1, TP73, AXIN2, LDLR, CASP3, PRKCB, TRIM24, KDM6B, HDAC1, SPAG9, MALT1, MMP14, SOCS1, CTNNBIP1, GOLT1A, PIAS1, ROCK1, MTA1, ILK, PRKAR1A, PALS1, SOD1, SDCBP, HRAS, CYP7B1, SLCO1B1, BMAL1, RUNX3, POLE3, CDK6, BCL10, TNIP2, POR, PCNA, DOCK7, ACSL4, ELMO2, MMP24, PTGS2, IDH1, RHEB, BGLAP, EGR2, GRSF1, PPM1D, BRCA1, MAGEA2, ZAP70, TBK1, DNMT3A, CHRM1, DDIT4, BBC3, NCAN, REST, HES1, KLF2, IL13, TSPAN1, PRKCD, BCAR1, FCGR2B, PDGFRA, MAPK8, AGPAT2, CDK2, APC, KIF1B, PCBP2, SLITRK1, EGF, APOA5, KLB, PROX1, HMGB1, PLAUR, CARM1, DUSP1, CTNNB1, ADCY9, IRF1, CYP2C19, TSHZ3, PRDM1, EGLN3, SOD3, VPS4B, STK11, PPARG, WNT4, MPL, PPP1CC, VEGFC, MAP4K3, CKB, ICOSLG, PRKAA1, FZD5, AKT1, SLC5A5, PSME3, NR4A3, ANXA1, SREBF1, SLC16A1, SPP1, CLOCK, ENG, RARB, JADE1, ESR1, SIRT2, TDG, PADI2, GREM1, PDGFA, TAB3, MET, PIK3CA, TGFBI, CDK16, RORA, MAPK3, ERBB3, TNFSF11, NMI, COXFA4, HOXA10, PIK3CB, UBE2N, EPAS1, TLR4, SGPL1, SATB2, CD68, ATG7, IRF7, VCAN, SERPINI1, EHD2, PLK1, YAP1, MYH2, FMR1, LRP6, BMP1, JUND, CCR1, MSH3, INHBB, MRE11, MXI1, WNT3A, RBL2, RAB24, FGA, TCF7, BCL2L10, DAPK1, TTK, TRIM32, TNF, ERBB4, VHL, JPH2, FGFR2, CDK1, TET3, NOTCH1, NPC1, CREB1, APP, BID, NBN, ETV1, GJA1, JAZF1, FGF8, XRCC5, CCND2, NODAL, MECP2, GLI1, LAMP1, IL4, SMARCC1, ABL2, CCR6, IFT88, TBPL1, RYR3, CDH2, FGFR3, CYLD, PICALM, YY1, RDX, STC2, RAC1, BRMS1, FOXP1, MAP2K1, WNT7A, REL, DUSP10, FGB, PTPN2, TCF3, HSPA8, RET, PRKCE, RNF43, TGIF2, EYA1, RPTOR, ATM, SOX9, LOXL4, ATG5, FXN, ITGA6, TP53BP2, VAMP2, IRF4, ALK, GRM7, IGFBP3, FOSL1, FRAT1, FOXQ1, PAX6, EGFR, MTDH, GLI3, NOD2, ALOX5, CIT, MAP3K8, XPA, TRAF3, BTG1, SLC6A4, TAF10, ADRB1, PDGFB, FSCN1, MAFB, FAF1, HERC4, TGFB3, MAP3K5, CAB39, CSNK1A1, KAT2B, JAK1, CDH5, SMAD2, KIF23, CCND1, TRAF6, S100A8, HLA-G, RAD50, FOXA1, PAK1, MAP3K7, NLRC5, HOXA7, IL1B, DLL1, TLR3, NR5A2, DEFB4A, TNK2, NOX4, GAS1, ETS1, STAT5A, TGM2, NR3C1, RAB15, CXCL12, IQGAP1, BCL2, THBS1, PTX3, EPHA2, STAT3, KIT, VIM, SPRY2, GLUL, LTF, EEF2K, COMMD1, FOXO3, NTRK3, ANK2, KIDINS220, HOXB7, DOCK5, ATXN1, FOXN3, PTPN1, BNIP3, KDR, PTK2, ANG, MFN2, DRD1, CCDC88A, SH3PXD2A, DKK1, SPRY1, YWHAG, NAMPT, NLK, UBE2I, IKBKB, MAP3K12, MAPK7, ATP4A, ZFPM2, ERCC8, E2F2, CDKN2A, FGF2, INPP4B, RPS6KA4, ANGPTL4, STX1A, ARID4B, SSRP1, UGT2B15, TGFA, RAB5A, SNCA, RCOR1, POLR1H, CCNE2, VPS18, CDC14A, PDLIM5, MAPK9, LAMC2, MMP9, CTNND1, FGG, CRKL, COL1A1, EED, NF1, DNMT1, ZEB1, IRF5, SPI1, FOXF2, APOC3, NR0B1, SOCS6, MEF2C, KPNA4, ADAM9, ATF3, OLR1, CCL5, MAP2K7, MAPK14, MLH1, JUNB, CSF1R, CHUK, NCOR1, WNT1, VEGFA, BIRC5, FBXO31, MTOR, IL11, CCNB1, CASP8, RAB1B, MUC1, EP300, SRC, ZEB2, SFRP4, ITCH, TP63, HMGA2, PDGFRB, CPD, BCL9, LGALS9, PROP1, AKT2, LIN28B, CPEB4, RGS2, METTL3, S100B, PLOD3, RHOA, HIF1AN, FOXC1, RABEP1, AURKB, CTBP1, CUL2, HPGD, TOPORS, APOB, HOXC13, FASN, STUB1, BTRC, PAK4, TRIM68, NAA10, TFRC, SRSF1, CNR1, RDH10, BRCA2, IL10, CPT1A, MMP16, TF, ABL1, RAX, EFNA3, ETS2, FBXW7, CD40, ACVR1C, MEOX2, FKBP1B, CXCR2, CDH1, PRDX6, ERBB2, RAB27A, TCL1A, TGFBR2, PPIF, CYP19A1, IRS2, SOX6, PLXNB1, RASA1, SUFU, MSH2, IGF2BP3, STAT1, HOXA5, NR2E1, CLU, MAD2L1, STK4, DIO1, FASLG, CCND3, SMARCA4, MMP15, SKI, TAP1, RECK, CCNT2, ACTG1, AGO2, DEFB1, JAK2, CYBB, BMP2, FBN1, TWIST1, KLF11, TACC1, CDC42, AGTR1, ACKR3, SIVA1, IL18, CRTC1, BMPR1B

Column: mmc5.xlsx-TotalGO-Unnamed_66
Caption: Multimedia component 5
Genes (651): ITGA6, NMI, CDKN1B, INPP5J, PIAS1, SMO, UHRF1, FOXA1, POU4F2, IDH1, WNT7A, PIK3CB, RAN, KLB, DMAC2L, FXN, CCNE1, KRT5, IL17A, XRCC5, TCF21, ERBB4, LHCGR, DDAH1, ADAM10, KLF2, PGR, HOXC13, HES1, KAT2B, ATF4, CTCF, TLR3, GPD1, PTK2B, TLR7, PRKD1, HIPK3, GSK3B, LDHA, CARM1, WNT3A, SLC26A3, SIRT2, HDAC6, EHD2, WNT4, TGFBR2, CXCL12, CA2, CLCN3, PDGFA, BCL10, GCM1, ERBB3, MASTL, CSF1, AGO1, ITGB1, UGT2B15, CPT1A, SNAP25, AMFR, TRPS1, PDGFRA, EI24, ITPR1, ZFPM2, TGFB2, SOCS1, IGF2, CCND1, MYH2, BMF, SFRP1, VHL, PCNA, PAK2, BCL2L1, SPHK1, EIF4E, MSH3, PKD1, PTBP3, PKIA, FOXP1, SMAD4, AXL, DNM1L, FLOT2, NPNT, NODAL, FOS, FGA, L1CAM, DNMT1, TWIST1, RHO, RPS6KB1, FANCA, RICTOR, MECP2, ETS1, CD44, MTFP1, DNAJC27, PKD2, MLH1, GNA13, SP1, DNMT3A, FADD, YWHAZ, JAK3, BAP1, ENG, GNAI2, RUNX3, CD68, BDNF, VDAC1, HSPA8, CSNK1A1, EEF2K, MALT1, CCN2, BAX, GATA3, PADI2, PTPN11, CDK6, APOE, SH2B1, PBX1, ACTB, BRCA2, RXRA, MAPK7, TICAM1, VAV3, PRKACB, NFATC3, MBD2, ZIC3, GPS1, HDAC2, ANXA1, RCOR1, SLC6A4, LEF1, DPYSL2, SYK, ARHGAP5, HIF1AN, CDH2, ADRB1, SFRP2, SLC31A1, YES1, MRE11, JMY, SMURF1, RB1, ROCK1, STAT3, MFN2, TRAF3, MYB, GSTP1, HOXB5, KDR, DKK2, IGF1R, E2F1, DAPK2, CCL5, STMN1, GNAI3, STIM1, PIKFYVE, CDK1, RAB5A, SERPINE1, GJA1, ILK, LGALS9, SOX9, ULK1, OXTR, JAK1, ICOSLG, ZEB1, CDK4, CASP3, NDST1, AGO2, HAS2, SMAD3, CYC1, PTCH1, ACSL4, LRP6, RNF123, MMP3, RBL2, NOTCH3, HPGD, RHOC, IFNB1, IL17RB, MDM4, SRF, CDKN1A, FYRD1, RERE, TP73, TFAM, SOX4, JAK2, DHFR, PIK3R1, TERT, TP53INP1, SNCA, PRKDC, PCK1, ARFIP1, TAB2, CXCR2, IKBKB, ATM, CREB1, PIEZO1, LGR4, PSAP, NOX4, ACTG1, BMP7, CCNF, MDM2, USP14, BMPR1B, KCNH1, TP63, OSTF1, ATG7, SNAI2, HOXB3, UCP2, IQGAP1, MYC, NOD2, CD40, EDN1, HBP1, RRAS, MCAM, SLC1A2, MAPK3, HNF4A, SOX5, CDKN2B, SIX2, SRSF1, TICAM2, HMGA2, POU5F1, CISH, WNK1, SLC2A1, GLI1, CARHSP1, JUNB, PALD1, S100B, TLR2, NOTCH1, CCL7, KMT5A, CCR1, PHLPP1, NR1H4, TMEM64, GDNF, MAP3K1, PLK1, CNR1, AGTR1, P4HB, SEL1L, BTG1, GRB2, OTUD7B, S100A9, CERS2, STK11, DGUOK, ACKR3, TIMP3, RNF2, APP, CCND3, KLF4, TGFB3, RAPGEF2, FGF2, NOTCH2, IRS2, UBE2A, FGF8, PEBP1, MET, HMGCR, FBXO11, PLAT, GLI3, IRAK1, GIT1, MTSS1, CSF1R, CBL, MCM2, PPARG, MEF2A, CHEK1, PRKCE, CHRM1, RAB14, CDH1, FGFR2, TNIP2, MAP2K3, TBXT, HRAS, COPS6, KLF11, ACVR1, FGF7, GMNN, EPAS1, TERF1, MUC1, RAB5B, TRAF6, IL6, MSH2, IL10, FLOT1, CLOCK, DKK1, STAT5B, FRAT1, TNFRSF11A, EGR2, RAB18, MXD1, RASA1, HIF1A, CD24, CAMK2G, RHEB, TAF10, PIK3CG, WNT1, NFYC, VEZT, EIF2S3, PAX8, PICALM, JUND, RAC1, OLR1, TNKS2, MEF2C, RPS7, TGFBR1, LAMTOR5, IL4, CYP7B1, ARF4, TLR4, PITX1, COL1A1, CIT, CD274, OTUB1, PLAU, ARPC3, ANK2, CBX4, ACTR2, MYL9, STAT6, RTN4, MYCBP, NTRK3, UBR5, HMGB1, BACE1, AGPAT2, APOB, RASSF2, DUSP1, DNMT3B, MYCN, AURKB, MEN1, CASP8, STUB1, VLDLR, CAV1, SREBF1, HOXB8, SRC, PRKCZ, EGLN1, GADD45A, BTK, ATR, FASLG, FOXO4, ESR1, BMP2, FAS, HDAC4, LIMK1, NTRK2, ARL6IP5, ANLN, DUSP10, AKT1, MYLK, FOXP3, ARID1A, IGFBP5, SNCG, HPSE, NLRC5, CCND2, NR1H3, DAXX, GDF5, SELE, BRCA1, TNFSF13, PATZ1, SOD2, APC, EIF2S1, PIK3R2, EGF, CXCR4, SIRT6, STAT5A, RAP1B, PROS1, KIT, ZFP36, FCGR2B, JAG1, RAF1, ERBB2, CDK2, PRKAR1A, SOX6, TIA1, DOCK5, CD8A, THBS1, HERC4, MYADM, ANO1, PRKG1, NLK, ABCB11, STAT1, NR3C1, TTK, NOS3, IRS1, MMP24, MAGI2, SMARCA4, CTNNB1, ACSL1, TXNIP, WEE1, CCN1, NR2E1, TNF, CCNB1, PRKAA1, CEP41, GATA6, PER1, ARPC5, CCR6, SKI, PLAUR, MAOA, DTL, NFKB1, HNRNPU, NBN, THRB, TRAF2, GPR85, SCARB1, SMAD7, SLC5A5, MEOX2, FOXG1, CHD4, BIRC5, PDLIM7, SMARCC1, CYP19A1, ICAM1, ZNRD2, BMPR2, PPARGC1A, CCL2, MT-CO2, PRKCD, AR, USP13, NCKAP1, IFNG, XIAP, MAGEA3, SOCS3, TRIM24, SNAI1, CDC42, MITF, CYBB, GLUL, PPP2R1B, NEFL, HDAC1, RET, XRCC2, YY1, MTA2, IL1B, PLOD3, BECN1, DOCK1, NARS1, PTTG1, S100A8, TNFSF11, CDKN1C, INPP5D, MAP3K9, EGLN3, RHOA, DLC1, ELN, E2F2, RELA, TNK2, PIK3CD, GREM1, FHIT, TIAM1, MYO1D, ARNT, RARB, FRZB, PDGFRB, PTEN, FGFR3, VEGFA, MAD2L1, KDM6B, CLDN1, APOC3, CEBPB, SUFU, PPP1CC, CPEB3, H2AX, ADCY9, TRIM32, REST, PAX6, EPHA2, TBPL1, PRDX1, ARL2, HDAC8, RECK, BNIP3, CREBZF, BMPR1A, PRDX6, EP300, MAP4K4, UPF2, MMP9, TCF3, SDC4, TFPI, CCNT1, PIK3CA, FGFR1, BNIP2, NCAN, SPP1, SOCS6, PSME3, PIK3C2A, TGM2, BBC3, SRR, IL33R, FOXC1, BCL2, RGS2, RAD21, CASR, CCNL1, CDC27, GRM7, DEFB1, AHR, ABL1, IRF1, MAZ, TSHZ3, COL1A2, AKT2, GRSF1, DVL1, SOCS2, SLC2A4, CALCR, KDM5B, PTGS2, NCAM1, TNFSF10, RASSF8, RAD23B, MAP2K1, DERL1, PTK2, ATXN1, RAB10, FOXO3, TP53

Column: mmc5.xlsx-TotalGO-Unnamed_67
Caption: Multimedia component 5
Genes (642): ATG7, PRKAA1, FGG, CTNNB1, CDK2AP1, KLF13, VDAC1, TGFB3, PDGFB, MEPE, SOD1, ELF5, DNMT1, MFN2, TAB2, CARHSP1, KDR, CTBP1, FGFRL1, JUN, PPARG, CALCR, ERBB2, TFPI, FURIN, BSG, CHUK, KLF4, TCF3, PKD2, FGA, MYH2, DAPK2, APC, GPC3, GLI1, ATG4B, SDC4, PODXL, BAX, CDK4, NOTCH1, IGFBP5, KLB, HNF4A, IGFBP3, CCNT1, RUNX1, STAT1, E2F1, PLAU, MMP14, TRAF4, UBE2I, PIK3CB, BMP2, FCGR2B, G3BP2, WEE1, IQGAP1, XRCC2, NCOR1, MMP9, RELA, EPAS1, GRB2, HDAC2, ID1, FAS, SRGAP2, JAG1, RICTOR, FOSL1, CASR, IL13, DNM1L, SYK, HOXC13, PLAT, MAZ, PAX3, PRKACB, CDKN1A, ADAR, MSMO1, HSPA1B, LOX, CDK1, MTPN, SIRT2, GDNF, NKX3-1, JUNB, TBXA2R, MYD88, HMGA1, IMPA1, PTK2B, SMARCC1, CYBB, EDN1, TOB2, APOA5, NRP2, TLR3, CXCR6, AKT2, KLK10, P4HB, VEGFC, YWHAG, ESR2, IKBKB, PRDM1, BCL2L11, SOX2, SPI1, STAT3, PDLIM7, ANXA1, ARHGAP26, TMEM64, CACNB2, MSH2, IL17A, ACVR1, PICALM, PIM3, CACNB3, SEMA4D, ALOX5, PIK3R2, ATG12, MAP3K5, STAT5A, TP53, ROCK1, DOCK7, PAX8, AKT3, PIK3C2A, IL10, YWHAZ, SMC1A, RCOR1, MARCKS, BMP7, ESR1, IGF2BP1, PTX3, COL4A1, SMAD4, PHLPP1, USF2, BMPR2, BCL2L1, LAMC2, RASA1, SMAD7, CCDC88A, SCARB1, SNAI2, EP300, PLK1, SFRP1, TGFBI, CENPF, HSPG2, ID2, HNRNPU, CASP3, PTGER4, SMAD1, TNFSF12, PTCH1, MDM2, COL3A1, PCBP1, SRC, DDAH1, GSTP1, ACTR2, APOB, TNFSF13B, POSTN, CDC27, UBQLN1, LIN7C, FOXA1, SREBF1, ITGA6, GAPDH, RHOC, CAMK2D, TGFBR2, SRCIN1, MECP2, UBA7, TP63, CD24, NF1, AKT1, TNKS2, NFKBIB, ATG4D, TERT, CDKN1C, ARL2, CRKL, IGF2, JADE1, BBC3, NR1H4, PPIF, MORC3, MDM4, HOXB7, PDGFRA, RPTOR, KIT, IMPDH1, RNF43, PIK3R1, CTNND1, EIF2S3, APP, CEP41, CXCL2, PDLIM5, CCNE1, PTGS2, NR5A2, UBR5, TPM1, ZFP36, ASZ1, MEIS1, EGF, ABCG2, UBE2C, WWP1, GNAI2, TBK1, DTL, COL1A2, RAB14, CPD, CD82, FGF8, HMGB1, SPAG9, SPIN1, TSHZ3, NLK, MYO1D, CCNE2, MAP4K4, JAK1, E2F6, CISH, PRKCD, MEF2C, QKI, CCL20, SLITRK1, ARPC5, CCNB1, CSF1R, LRP6, TCF21, CYLD, S100A8, PIK3CD, CCL7, SHC1, PTEN, EMSY, CDKN1B, PLOD3, CYP7A1, NR1H3, PSME3, POMC, SRF, ERCC2, NOX4, PBX1, TAF5L, GSR, FMR1, S100A9, CD274, IRF1, TIMP2, TRAK1, ULK1, ACTG1, MPL, PRKCZ, IGFBP2, KLF2, ACVR1C, MAPK8, PIKFYVE, ICAM1, JPH2, NBN, BAP1, ITCH, FOXC1, HMGB2, PRDX3, DNAJC27, EGFR, CCR6, JUND, SIAH1, CCNA2, POU4F2, PAM, WNK1, FGF2, SLC1A1, SLC6A4, LHCGR, ATXN1, WNT3A, TYMS, DHFR, ABL1, PRDX6, TAP1, TGFBR1, NEFL, HOXB3, TFRC, ANG, TGFA, INPP5F, HOXA7, PSMD9, NCSTN, CCN2, PRKDC, PSAP, CXCL12, MMP24, MYLK, PRKCB, REL, CBL, FBN1, HRAS, SYT1, FRAT1, ACSL4, RPL11, TSG101, TFAP2A, ABL2, PRKD1, FASTK, TNFSF11, MSH6, CDKN2C, ZEB2, BUB1, MAFB, IGF1R, GFRA3, SATB2, GNAI1, EGR2, LIN28A, NTF3, GPNMB, PKNOX1, MTDH, KRAS, CDH2, HUWE1, MECOM, PAK1, FGFR3, IRAK1, RBL2, FOXQ1, COL4A2, CBLB, EGLN1, MEN1, PER1, GNA13, FGFR1, ATG9A, MYB, HOXB8, CREB1, SLC11A2, EIF4G1, SPRY3, RAF1, MICA, LAMP1, CLDN1, FASLG, CAPNS1, PAK2, BRCA1, HMGA2, ZAP70, CTCF, STAT5B, BIRC5, CDK2, EED, MMP16, RDX, SP1, HK2, HSPA8, PDGFRB, GATA6, TAF9B, PTPN11, CDKN2A, GCM1, TNFAIP3, OLR1, IKBKE, CACNA1C, RNF2, MCAM, RET, LPL, RB1, SOX6, CARD11, ICOSLG, LDLR, PGR, BID, CEBPB, RAP1B, MSH3, ITGA5, FLOT2, TRAF2, NR3C1, TCL1A, FXN, IL17RB, RAB15, SLC6A3, XRCC5, HOXA5, NASP, TNIP2, MET, PIK3CA, RUNX2, TWIST1, IL18, FOXO3, DVL1, IRS2, LAMTOR5, L1CAM, DLL1, DOCK1, TBPL1, RBBP4, YAP1, ARHGDIB, AURKB, MAPK9, PPARGC1A, MEF2D, STK11, SMAD2, VAMP2, PRKG1, NR4A2, MAP4K3, LIF, CDK6, ERBB3, SNCG, SOX9, KDM6B, ILK, DKK1, MYC, CDH5, MAP3K7, GATA3, FGFR2, SIRT7, RORA, DLC1, NPC1, BNIP2, MBD2, CCN1, VPS18, MYL9, VEGFA, HLA-G, ONECUT2, CD68, TLR4, SFRP2, NR2E1, TGFB2, LOXL4, VPS4B, GLUL, FBN2, AGTR1, TICAM1, GRM7, MTOR, NR1I2, ANXA2, SFPQ, ROS1, BCL2, TRAF6, TNFAIP1, NDST1, MCM8, FOXF2, FOXO1, INHBB, RGS2, HDGF, ITGB1, NFIA, GLI3, VPS35L, WNT1, DAPK3, AXL, RHOA, NTRK3, ATG4C, LEF1, LGR4, PLAG1, TP53INP1, RXRA, POLE3, SLC26A3, PRP4K, FBXW7, PKD1, HOXB5, DNMT3A, SERPINI1, MAP3K8, BMPR1A, RAB27A, PKIA, GNG13, RAC1, SATB1, SOX4, EGLN3, BMI1, BCAR1, TNF, SOCS4, SNAI1, CASP8, ADCY6, TLR2, ETS1, INPP5J, LEFTY1, NAV3, PKN2, DLL4, TRIM8, SLC2A4, CCNT2, HES1, HDAC6, PPP1CC, ITPR1, USP14, AHR, AMOT, SAMHD1, HNRNPK, TRIM11, APOE, RTN4, OTUD7B, STAT6, RHOB, STOML2, POLD1, ILF3, CLU, AGO4, ERBIN, DMD, VHL, ATR, POR, GRIA2, JARID2, SDCBP, CXCR2, NOTCH2, NOS3, CAV1, NODAL, SOCS6, PSIP1, OXTR, RRAS, MAP2K1, WNT7A, TIAM1, SMAD3, DRD1, PPIB, NTRK2, PTTG1, FLI1, CDKN2B, PDCD10, MTA1, DUSP1, HMGCR, RAB1B, EFNA3, NPNT, CDH1, APOC3, CLOCK

Column: mmc5.xlsx-TotalGO-Unnamed_68
Caption: Multimedia component 5
Genes (626): PTX3, MAP3K10, DKK1, FOXO4, ITGB1, PIK3CB, IGFBP5, KIDINS220, ISCU, MLH1, FOXP3, BMP2, NMI, HMGCR, ZFPM2, AGO2, STX1A, HIPK1, TTK, SMURF1, LDHA, ATF4, LLGL1, IRF9, ARID1A, TNKS2, CARD11, PKD1, ID1, TGFA, PDGFRB, IRF1, MYB, HOXB7, WNK1, ZEB2, BMPR2, TIMP3, SLC11A2, PLAT, SRF, LEF1, NR0B1, APAF1, DHX40, EYA1, THBS1, MAPK9, BNIP3L, CLU, HMGB2, PIK3CG, ADCY6, IGF1R, PADI2, LAMTOR5, ATM, APOE, MEOX2, BUB1, TLR7, STOML2, TRAK1, FOXM1, CACNB3, PRKCH, LIN7C, BASP1, GNAI2, PIK3CD, SMAD7, CCNB1, XRCC5, PIK3CA, GSK3B, KCNN4, RASA1, SFRP2, EGR2, CDK16, INHBB, FKBP1B, METTL3, SLC7A5, MAPK8, POU2F1, PIK3C2A, TF, SNAI1, CCR1, ERBB3, SMAD3, CEBPB, PBX3, NLRC5, ATXN1, UBE2N, GPD1, NEFL, PPARGC1A, NCOA3, PAX8, IQGAP1, CCND1, MEN1, HOXD8, EIF4G1, BNIP2, SOX4, TGFBR2, MTSS1, CYLD, TYMS, ELAVL1, TRAF6, FASLG, HTR2C, TACSTD2, BNIP3, CCNL1, UBQLN1, NR1H4, YES1, ZFYVE9, CCNF, ATR, MYH2, CAPNS1, NET1, TNK2, FBN2, CD40, NSD3, MEIS1, TBXT, HK2, ARFIP1, EIF2S3, CDK2, CDK4, PTEN, CDKN1C, TNFSF12, CD68, HDAC6, FGA, PTPN11, GPD1L, EFNA3, FOXN3, IFITM5, PRKAA1, NR4A2, IFT88, BMPR1A, MRGPRF, YWHAG, THRB, IL10, CEP41, KLF2, DAPK3, EGFR, RASSF1, RNASEL, BCL6, BMP7, RAB5A, FLOT2, MCM2, NF1, JADE1, SLITRK1, BAX, NTRK3, COL5A2, ARIH2, HDAC2, ABCA1, BCL11A, TGFB3, HADHB, LPL, NCOR1, PRKD1, SYK, SPAG9, ETS1, DLL1, ARHGEF2, NPC1, FADD, TLE4, IKBKB, EGLN1, TGFBR1, ARID3A, DEFB1, MYLK, MDM2, HPSE, PCNA, BAMBI, CENPF, HMGB1, NRAS, LAMC2, PTGER4, MAPK7, KLHL5, BBC3, JUNB, STAT5B, WWP1, SMAD1, TNFRSF11A, PPIF, KDM4A, PLK1, TRIM32, PRKCZ, MECOM, VCAN, USF2, TLR4, RET, PRDX3, TIAM1, DYRK2, MEF2A, JMY, NBN, PPM1A, BIRC5, SNAI2, ABCG2, E2F1, VPS35L, CDK2AP1, CYBB, RASGRP1, SFRP4, SMO, KDM5B, PATZ1, PTTG1, YY1, EIF3A, FOXF2, RAB5B, SIRT6, CAMK2D, QKI, GABARAPL1, CSF1R, TAF5L, SCARB1, IRS1, TLR3, SOCS4, TUSC2, MAFB, ANK2, LGALS9, ATG4D, UBE2C, FMOD, SATB2, STAT3, CCL2, PAK2, BECN1, BMPR1B, GATA3, CXCL5, SAMHD1, IGF1, CLCN3, CAMK2G, IRS2, HOXA10, TICAM1, POU5F1, SPP1, SERPINB9, CDKN1A, KDR, IRF5, KLB, CCL20, LAMP1, OSTF1, ELF4, ARF4, CKAP5, TIMP2, SDCBP, FLOT1, BDNF, GRSF1, DNMT3B, DMD, WNT4, RAB27A, FHIT, GSTP1, CD226, DKK2, TP53, BMP6, CHRM1, NTN4, CSF1, ZNRD2, CPEB1, NDST1, ACLY, ATG7, EGF, H2AX, KCNH1, MFN2, TCF3, CKB, TP63, GFRA3, GSR, TRAF4, CCL7, SMAD2, RAP1B, CHUK, DNMT3A, FSTL1, COX18, STAT6, ABCB11, VMP1, IMPDH2, BCL10, JUN, MITF, HDAC9, MSH6, RAB14, FOXC1, MCM3, JPH2, PICALM, TERT, HDAC4, BCL2L1, TWIST1, PKN2, PPARG, YAP1, VPS18, AR, PLXNC1, NOTCH2, MAP2K1, AMFR, IL11, RUNX1, CDC14A, GJA1, EZH2, CLOCK, KDM2B, ITCH, KLF4, APP, RAB10, RHOA, PCK1, PRKAR1A, YBX1, HOXC13, FGFR2, MXD1, CASR, KIT, KIF23, PRKCD, FBXO31, PDLIM7, TRADD, CCL5, UBE2I, UGT2B15, CDKN1B, PKP4, IL1B, IL17RB, PTK2B, CXCL10, AHR, SRC, FGF7, VDAC1, TSHZ3, CEP83, IKBKE, RICTOR, SOX9, NEDD4L, RPS6KB1, NRP2, RORA, FCGR2B, CTNNBIP1, ALOX5, FLI1, AKT3, BMAL1, TRIM24, HRAS, TNF, FANCA, ANXA2, CD24, CRKL, ATG9A, SPRED1, NAV3, JAG1, SMARCA4, CYP7B1, MEPE, CDK1, ROCK1, SPRY1, EP300, SNCA, IFNB1, CDK19, MAP2K3, SOCS1, ETS2, HSPA8, STAT1, SLC1A2, HNRNPD, PCGF2, FOS, CTNNB1, ATAD2, KAT2B, LNX2, PTP4A3, RBL2, USP14, IL17A, PDIA3, YWHAZ, RB1, AURKB, FGG, RPS7, SPI1, PIKFYVE, TMEM64, MDM4, GREM1, RAD52, CDKN2A, UBR5, TCF21, FAS, SLC6A4, GNAI1, LRP1, TNFRSF12A, ANO1, ABL1, WNT7A, TNFAIP3, SUFU, ANK3, FGF2, ANAPC1, MAF, RBL1, CYP8B1, MGST2, ARL2, MALT1, TERF1, DAB2, ADAM9, NODAL, NR1H3, SOX5, GATA6, MAP4K4, SLC31A1, MAP4K3, BTG2, GPNMB, LIF, PSAP, PDCD10, MAD2L1, BCL2, IRAK1, DVL1, SIAH1, RAPGEF2, SND1, LRP6, HTR1B, CDK3, MAP3K5, ZAP70, VPS4B, CCNA1, NPNT, TNFSF10, REV1, SOD1, TOPORS, FURIN, EED, PLAUR, NANOG, RAC1, PIAS1, SH2B1, APOB, PITX1, ACVR1C, S100A8, PROX1, RGS2, FMR1, INPP5D, SMARCC1, ITGA11, AXIN2, PIK3R1, GNA13, MYC, NOTCH3, FAF1, S1PR1, BCAR1, SETD2, TGFB1, TAP1, SIRT2, CCNT1, NFKB1, MTOR, NOTCH1, RAB12, HOXA7, ARHGDIB, DUSP10, TRAF3, RAN, APC, CDH1, NAIP, PDGFA, PTPN2, PXDN, GDNF, TGFB2, POMC, IDH1, DIO1, MTFP1, ACSL1, AGTR1, MEF2D, LAMC1, WWC1, ITGA5, AKT1, CBR4, CEMIP, CAB39, POR, ILK, GRB10, HSPA1B, CARM1, SHC1, VHL, FGFR1, MEF2C, PRDM1, CLDN1, TFRC, ITGB3, MTA1, PSME3, RRAS, SNCG, AKT2, IGFBP3, CDK6, PON1, COPS5, HOXB8, PRKDC, IFNG, FOXO1, NR3C1, PKD2, ICAM1, ERBB2, NOD2, CCR6, PDLIM5, HMGA2, IL10RA, FRZB, IGFBP2, MYCN, NCOA1, KPNA4, RAD51, CBL, HOXB5, RAF1

Column: mmc5.xlsx-TotalGO-Unnamed_69
Caption: Multimedia component 5
Genes (643): MAP2K1, LGALS9, COXFA4, CASP3, BCL11A, CPD, TRAF7, FOXO3, FGF8, KCNH1, MORC3, CD274, PAX6, CCN2, SOX9, ZEB1, CUL2, RAB13, IL17RB, AGO1, KDM6B, HRAS, BBC3, FRZB, SGPL1, CADM1, CXCL12, CTCF, CBX4, CXCL10, ROS1, PPARA, PLXNB1, JUN, MYLIP, PTPN11, DNMT3B, FZD5, PRKAA1, RHOC, GLI3, ITGB1, RHOA, MSH2, CENPF, WNT4, CHUK, DICER1, EGF, CXCR4, TNFRSF10B, ACTG1, PDGFA, BTK, FGG, TIAM1, ATF3, CCL5, ANLN, GLUL, TAF9B, RAB12, ACTR2, GRB10, HOXD8, HSPG2, RAB27A, CIT, VLDLR, TGFB2, DNM1L, PTX3, MECP2, KDR, ILK, TPM1, IGFBP5, NCOR1, HOXB7, TRIM68, TSG101, EGR2, SET, VAMP2, CEBPB, CAB39, NOTCH2, CDK2, IQGAP1, SRC, ABL2, MRE11, RPS6KB1, ELAVL1, PTEN, NPNT, BNIP2, SPRY1, CDK4, SRR, SMAD4, MALT1, DLL4, ABCA1, MAP3K14, ARHGEF2, DAB2, UBE2I, SMC1A, ABCC2, DUSP1, PDGFRA, FADD, HDAC9, TLR2, ATF4, BCL9, GDF5, NARS1, HIPK3, GAPDH, SPHK1, STAT5A, TNFRSF11A, HDAC4, GREM1, MLEC, CCL20, MAP2K3, AR, MMP1, FSTL1, DKK1, JUNB, RPS6KA4, NLN, HOXB5, GPD1, NKD1, VEGFA, SMARCC1, POU4F2, CCNE1, CCND1, E2F6, NODAL, ATG4D, UBE2C, ZIC3, CDC42, ADAM9, SLC11A2, H2AX, TBC1D2, PROX1, PLK1, REV1, DPYSL2, TAF5L, PIK3R2, EPHA2, NLRC5, BUB1, ITGA11, PIK3CD, COL3A1, NR4A3, NAIP, DKK2, ANAPC1, LAMTOR5, FGFR2, NFATC3, IKBKB, SPAG9, HSPA1B, FZD7, LEF1, PCGF2, OXTR, LGR4, SMAD5, PAK2, NOTCH1, E2F2, TP53, MMP14, VPS35L, ARID3A, TNFAIP1, ID1, SOX4, HNRNPU, PTPRD, ATXN1, FGF7, SFRP2, TBXT, GADD45A, FOSL1, SEL1L, GRB2, SIRT2, TMED7, APC, NCOA3, RORA, PRKACB, S100B, RAPGEF2, PIK3CA, MTOR, SPRY2, CNR1, TGFBR1, TWIST1, AKT3, GFRA3, KLF2, ADCY9, RAB10, SOCS6, PRKAB1, PDHA1, EDN1, SLC39A8, RASGRP1, PIM3, SETD2, TCF3, MED13, MATR3, ERBB3, NDRG2, DLL1, FXN, HIF1A, CDKN2A, PPP2R1B, SOCS2, BMF, IRF4, NFIB, GCM1, FMOD, PIK3R1, ARHGDIB, ITGB3, MEN1, TAB3, PTK2B, CAMK2D, BNIP3, ATAD2, PPARG, IRS2, TLR4, ANXA1, LPL, SMO, SOX2, CTNNBIP1, TF, ALOX5, MTHFR, LAMP1, RTN4, SRCIN1, CHRM1, NF1, RAD51, PKD1, LRP1, PDGFB, IFNGR1, PIK3CB, CA2, TGFBR2, BMI1, PRKD1, IFNG, RB1, CBL, BECN1, AKT1, MYCN, JUND, SYK, TGFB3, NASP, HERC4, MEF2C, PRKDC, ATG7, UBE2A, AIP, NBN, NR5A2, FZD3, IL10, ARID1A, CXCL8, POU5F1, BRD7, TP63, GDNF, NCOA1, INSIG1, MET, SOCS1, S100A9, CD82, CASP8, EEF2K, HMGB2, ACVR1B, COPS8, UCP2, CPT1A, GSTP1, LDLR, XRCC5, CLOCK, EPAS1, GSR, REL, COL1A2, PDE4B, SH3GL2, BCL2L10, RBL2, IRF1, SMAD1, WNT7A, HDAC2, SYCP1, ESR1, CSF1, NMI, VAC14, EED, HPGD, IGF1R, PITX1, BMP2, PAM, ATP4A, IL1B, COMMD1, AXL, AGO2, TRAF6, DDIT4, MAP3K12, CDK2AP1, RAF1, APP, HIF1AN, BCL2, FBN1, PA2G4, CD44, ZAP70, S1PR1, AHR, DRD1, EIF4A1, KRAS, CREG1, TNFSF11, KDM2A, TNFSF10, PRDX6, MITF, STAT5B, ARID4B, NR3C2, DAPK3, QKI, CSNK1A1, SAP30L, CCR1, SLITRK1, SRF, RDX, HOXB3, ZFP42, ACTB, CREB1, HOXA7, HNF4A, HK2, RAP1B, NOTCH3, TBC1D14, STIM1, INHBB, PRKCD, SFRP4, SSX2IP, PDCD10, PTK2, CPEB4, IFI27, SCARB1, G6PC1, MAPK8, RHOB, SMAD7, REST, ATG12, JPH2, GNA13, ROBO1, PIK3CG, LHCGR, CRKL, ADAMTS9, MYD88, DVL1, WNT1, BTRC, CAV1, ABL1, HPSE, CDK6, SLC26A3, NAMPT, LIF, LLGL1, PDGFRB, CKB, DAXX, IRAK1, ADAM10, MARF1, KDM5B, IMPA1, TGFB1, CISH, CSF1R, EIF2S1, SKI, ELF5, PAK1, PPIF, WNT10A, SUZ12, PLOD3, E2F1, HDAC6, PON1, SETDB1, XPA, SLC6A4, GLI1, ELMO2, ATG5, CXCR2, MAPK14, ERN1, CD40, NFKB1, MDM2, VHL, SPRED1, SNAI1, TREM2, RUNX2, IFNB1, IKBKE, ERBB4, INPP5J, BRCA2, ARF4, HMGCR, BAX, CDK16, CASR, NPAT, NOS3, DNMT1, SREBF1, BMAL1, FGFR3, LTF, SPIN1, PDGFC, SDC1, MAP3K7, CPEB1, APAF1, RUNX1, KCNH2, KLF4, ITGA5, COTL1, CDH1, KIT, NDST1, UBR5, TAB2, DOCK5, TRAF2, P2RX5, YY1, PKD2, NOD2, SFRP1, GIT1, ANK2, FGFRL1, RYR3, NEFL, MAP4K3, LEFTY1, MYO1D, SLIT3, ROCK1, TNFAIP3, CDC27, STAT3, IL11, GAS1, CD151, S100A8, ID2, CDH2, CRTC1, SMAD3, VPS4B, PALD1, TP73, FGFR1, IMPDH1, ARID2, EGLN3, FOXG1, RCAN1, PICALM, PCNA, YWHAG, HLA-G, RICTOR, NR1H4, BCL10, BMP7, IGFBP2, SIAH1, FBXW7, SIRT7, TRAK1, SFPQ, NTN4, SCO2, THBS1, PTPRO, IL12A, CTHRC1, PLXNC1, RPTOR, FAF1, RAB11FIP2, BMPR1B, PIAS1, GNAI2, LDHA, ZBTB11, SERPINH1, CBLB, ESR2, IRF7, MEOX2, FASN, MCAM, TRIM32, STC2, PIK3C2A, TNF, EIF2S3, ANAPC16, SIX2, MAP3K5, VAV3, FGF2, PTGS2, DDAH1, IFNAR1, DNMT3A, SMAD2, RCOR1, XIAP, HMGB1, MSH3, SHC1, KIF1B, ONECUT2, TCF21, RAC1, TIMP2, SNCA, PCK1, DLC1, EP300, BRCA1, GATA6, CDK1, HSPA8, HOXA1, TYMS, GATA3, FKBP1B, ANXA2, MAP3K8, SIRT6, HES1, TP53INP1, SLC1A2, RXRA, PPARGC1A, TFRC, BAP1, ERCC8, BIRC5, RAP2A, TRAF3, EGFR, MGST2, METTL3, RRAS, SMARCA4, COPS6, KAT2B, RAN, PRKCZ, PHF14, DOCK3, PADI2, ICAM1, RELA, FOXE1, SRSF1, ETS1
